Paper: PMC11702414
Source: Rummagene, which extracts columns of genes from supplementary tables. Genes are given as human symbols even where the study used another organism, and not in the table's order.

Column: CTM2-15-e70161-s002.xlsx-proteomics_data-Gene_Symbol
Genes (218): CASP10, LRCH3, DGAT1, PALM3, ZNF598, STAT3, MLX, SCAI, PIGB, ZNF33A, SORT1, PLCD3, CDK7, ATL3, DHRS7B, GK5, FBXL20, FLVCR2, SYF2, SFXN2, ZDHHC13, IFITM3, TSPAN4, UBE2D3, APOBEC3B, SZT2, PTPRF, ANKRD52, EDEM3, STEAP4, PAPOLG, GALNT1, RNF31, POF1B, ZFAND5, PRSS23, ACAD10, NME7, PARP9, PLEKHA6, IMPACT, TBC1D24, COXFA4, TGFB1, VIL1, DPCD, PDSS1, CEACAM1, DHRS3, LETMD1, MAP2, ARHGEF39, PLEKHA5, RECQL4, TRPM4, POLL, ZNRD2, LRIG2, HDAC4, ITGB6, CIRBP, PEX12, AHNAK2, GSK3A, NAMPT, MFSD8, ITPR2, GUF1, CLK1, MFSD12, MYO10, GRB7, VILL, BRD7, SYBU, BUB1, CXCL5, TACSTD2, SFN, CD81, KAT5, CENPK, SERPINA1, KCTD18, H1-2, OPA3, MED28, MACROD1, NRBF2, TSC22D1, MIB1, TSC1, YBEY, MPP7, COQ6, ABCB1, COXFA4L3, CDC42EP2, NR2C2, ALDH6A1, RALGPS2, GOLGA7, EMC9, GABARAPL2, COA5, CHTF8, SOD2, SIGIRR, TMT1A, SCFD2, HPGD, HK2, PSMB8, SORBS2, ACTR3B, C2CD2L, PROSER1, SMG1, EHMT1, ELP6, OSBPL8, VDR, DIS3, RBM3, RIPK2, HABP4, ETNK1, CDCA7L, GAN, ARK2N, AMD1, RAB30, STOM, CDC50B, ATP13A2, TMCC3, SKI, DEGS1, PHC3, GATM, TBCE, TUBB3, MCM8, CCNT2, RAPH1, TRPM5, MVP, CCDC91, SCD5, RBM5, ALG9, EPHB3, KCNK1, SLC12A2, ABAT, CFH, SQSTM1, ACTR5, TNIK, FRAS1, JUNB, LCN2, ELF1, SLC1A1, BOK, B3GALNT1, INO80, ATP2B4, IMPA1, MAPK6, NDUFAF5, DNAJB6, KCNQ1, MBOAT2, AP1AR, FOXJ2, IL18, CDCA5, TMT1B, ZFP36, CPD, EFR3A, ERCC5, FUT8, KDELR3, PXMP2, NDRG1, PGAP6, RANBP6, RPAP3, TCP11L1, KCNMB4, LAMC1, SUOX, GIGYF2, MEST, REXO2, RTEL1, SORL1, RBL2, H6PD, CAV1, FKBP14, TRMT13, MMS22L, MS4A14, STING1, TRIM15, CARHSP1, ARID1B, MTM1, RUFY3, ITGAV, JMJD4, RASSF3, GCLM, FGD3, TMEM45B
